Paper: PMC5057229
Source: Rummagene, which extracts columns of genes from supplementary tables. Genes are given as human symbols even where the study used another organism, and not in the table's order.

Column: 12885_2016_2837_MOESM6_ESM.docx-0-Downregulated_transcripts_1
Genes (35): CENPH, CHAF1A, VCAM1, STMN1, NSUN7, CENPW, NUSAP1, FAM32A, SASS6, MCM3, AURKA, FOXM1, CYP4V2, TGFBI, FANCD2, DSN1, DCK, SLC4A10, CDK1, CENPE, ACTA1, COL4A1, TICRR, CIT, ZWINT, CDC6, EBF4, NPM1, KIF11, SACK1D, MAD2L1, CENPN, ANK1, TK1, C10orf90

Column: 12885_2016_2837_MOESM6_ESM.docx-0-Downregulated_transcripts_2
Genes (35): CCNF, CDCA3, E2F1, RRM2, ECT2, DEPDC1B, SPC25, TACC3, NUF2, ANLN, PCLAF, DOCK2, PRC1, SLC6A13, BUB1, CXCL10, HAS2, CA2, NEK2, H2AC6, CLSPN, PKMYT1, TOP2A, GTSE1, SBSPON, MYBL2, CEP55, YWHAQ, MND1, BUB1B, MKI67, KNL1, SPAG5, KIF23, SHCBP1

Column: 12885_2016_2837_MOESM6_ESM.docx-0-Downregulated_transcripts_3
Genes (34): MASTL, CCDC150, B3GALNT1, CDC25C, SLC45A1, DSCC1, FBXO5, NFATC3, DIAPH3, SGO1, DNA2, DKK1, ACTC1, KNSTRN, BLM, TSPAN33, PARPBP, PRSS53, H4C9, AUNIP, ESCO2, HOXB6, KNTC1, ECT2, CDCA2, TPX2, PIF1, BRCA1, ERCC6L, NOXRED1, BCL11A, COL4A2, CELF2, FANCA

Column: 12885_2016_2837_MOESM6_ESM.docx-0-Downregulated_transcripts_4
Genes (31): GEN1, ESPL1, GMNN, CENPM, KCNE3, MCM2, ORC1, DLGAP5, DIO3, EXO1, GREM2, BRCA2, PLK1, H4C15, UBE2C, NPNT, CDCA5, ORC6, HMMR, SERPINE1, AURKB, C1orf122, TPX2, PIMREG, TUBA1C, MME, MELK, TCF19, STIL, IQGAP3, RAD51AP1

Column: 12885_2016_2837_MOESM6_ESM.docx-0-Downregulated_transcripts_5
Genes (24): ASPM, SHCBP1, MCM5, CA14, TNFRSF11B, AIPL1, NCAPH, MIS18A, ARFGEF3, PRND, PRR11, CDC45, CENPU, MCM10, PLK4, ESCO2, NCAPG, RACGAP1, CA12, MAGEB18, KIF14, E2F7, OIP5, CENPA
